Source: Rummagene, which extracts columns of genes from supplementary tables. Genes are given as human symbols even where the study used another organism, and not in the table's order.

Genes (808): TAF15 ATF3 WSB1 RPS10 ACSL3 PPIP5K2 CIITA ADPGK TMEM35B AHR MAP3K2 HLA-DQA2 MAN1A1 KLHL8 TLR5 YWHAZ EIF4H ZNF106 PLXDC2 HDLBP CD302 SLA TRAM1 PLEC SPCS3 BPNT2 FCGR3A EIF4B ADAM10 CCNH DOCK11 PVR LDLRAD4 ZNF148 AFG3L2 MIA3 ATP6V1A APC DDX5 POLR2A EIF4G2 ALCAM RRBP1 CHD1 CPM IL13RA1 HSP90B1 NFKBID ABCE1 CD300E PPP1R15A GPRIN3 SLC8A1 FKBP15 PNISR SARAF ITGAM TTC7A TMOD3 SH3PXD2B H6PD TMED9 GNA13 FOXN2 IL10RB PEPD ARHGAP30 SFTPC NCEH1 KCNAB2 EIF2AK1 XPO1 ZEB2 BCLAF1 IL17RA CMTM6 HEXA HRH2 CITED2 CD44 TMED5 LONP2 KCNK6 TMEM106B CFDP1 ETS2 HIPK2 GRB2 WNK1 CAPZA1 EIF5A PTAFR DDOST TMEM165 FOS CXCL5 CDC37 RSRC1 SRSF11 RAB5C TUBA1B CXCL2 NCOR1 PARP9 TCF25 FERMT3 MAP3K8 ACSL4 ARHGAP18 ZC3H13 MPZL2 FPR2 ACIN1 CAT RASGEF1B PTPRC RNF135 WASHC4 IKZF1 TDG TPR VPS13C USP3 SDHD WASF2 BZW1 SNX10 DIAPH2 TLR4 ZFAND5 SETX PDIA3 ANKRD11 KAT6A PNN DUSP1 RBM19 VASP PCSK5 LRPPRC RIPOR2 STK38 BAZ1A DIAPH1 MIS18BP1 TMPO NEK9 ITGB8 JAK1 RIN3 NIBAN1 PICALM ANXA5 LARP4 PNRC2 CD83 HNRNPR PYGB PACSIN2 PNPLA6 CHD8 CTSS TNPO1 RHOC SNX2 LYN RAB11FIP1 AHCTF1 SLFN11 JMJD1C MSN TOMM70 PRKCSH SSB LPP ARL8B HOOK3 ZNF331 NDUFS1 DNAJC13 KCTD20 GLG1 CNTRL ABHD5 TMED10 NR4A2 PLOD3 PNRC1 ACAA2 TLR2 EEF1G HNRNPUL1 USP15 CXCL16 TPM3 PLBD1 ANPEP STAT2 RPL17 DAB2 NDUFA11 EXOC4 HPGD SLC16A10 TRIM44 ILF3 SVIL ARRB2 IARS2 MGAT1 MCL1 ZNF217 MEGF9 CSF1R PRKDC PHF3 SPI1 ARGLU1 CEP170 CSNK1A1 AFF4 CXorf38 AQP3 NFIC MOSPD2 TPP1 SUN2 QKI CRIP1 TRIM34 TAOK3 CERT1 MT-CO3 FUS CTNNB1 IMPDH1 MTR ISG15 SH3TC1 CSGALNACT2 CNIH4 CAPRIN1 SLC43A2 RCOR1 EXOC1 STING1 KIF5B LEPROT LACTB DENR CTBS MT-ATP8 RILPL2 ADGRE2 CD163 SCP2 CLIC4 PIK3R1 SP100 B4GALT1 LAPTM5 KLF7 CXCR4 TXNIP ABCG1 ANAPC5 PPP4R3A APBB1IP MACF1 STAT3 XRN2 COPE MSR1 CD55 RAD23B OLR1 ZFP36L1 SSH2 CANX CCDC88A PCM1 RBM25 APOL6 SRPRA EDEM3 NRDC TAF1D IRS2 RABAC1 THOC3 CAST MAFB NEDD9 NDUFA13 ZBTB1 BACH1 SLC2A3 TRAPPC5 PABPC1 HNRNPAB HSPA9 BTG1 TRIM8 GRINA CEP350 TSC22D3 FRYL NCKAP1L ARID5B HNRNPA3 DNAJA2 PRRC2C TMBIM4 SF3B2 NUDT3 OS9 KLF4 BAX EIF2AK2 UBR5 MTPN CUL5 DOCK8 UBE2V1 ZDHHC20 LARP4B HNRNPK HERC5 CHMP3 GRN LRP1 MT-ND1 BROX MCEMP1 GINM1 IFIT1 CDC50A FLT1 SDCBP KHDRBS1 RMDN3 FOSL2 LNPEP RB1 MYCBP2 SIDT2 SDC2 CYP51A1 CYBA UGGT1 SERINC3 EIF4A3 NDUFA9 NAMPT SON OAS3 GNAQ MAGT1 OAS2 EIF2S3 SLCO2B1 APP PGD PKP2 ITM2B TAX1BP1 TCF7L2 FPR1 CELF2 PRPF8 CALCOCO1 SIGLEC10 LUC7L2 PPM1G CLIP4 GCC2 PTTG1IP OGA FLNA USP6NL BAZ2B CD164 VSIG4 TBC1D5 EIF3A SWAP70 EMILIN2 DDX17 TRIM22 JKAMP RTN3 EIF4G1 MS4A7 CDKN1A LMAN1 BAG6 SORT1 NUCLEOLIN IRF8 TAPBP AKAP13 SERPINB1 ERAP2 TMEM87B UNC93B1 CLEC5A VPS4B SYAP1 PTBP3 TGFB1 PIK3CB SRRM2 STX6 ELMO1 MYD88 SIRPA FKBP5 S100A8 UHMK1 MYH9 SQOR ATF6 DGLUCY BRWD1 NSUN2 CLTC APLP2 TGFBR2 LRPAP1 M6PR ARHGAP6 GNPTG MANBA SCARB2 IFIH1 SHISA5 ADAM9 HCLS1 TRIM25 TLN1 SEPTIN11 PSENEN PSMA1 LILRB1 FN1 TIAL1 RAB6A GSK3B MDFIC LTA4H SPG11 MS4A4A EML4 TM9SF2 CPT1A ARHGEF3 TMEM167B SPN RPS4Y1 GTF2I MACROH2A1 TXNDC11 WASHC2A RHOB SLC25A40 MRAS SERINC1 SKIL RUNX1 PAK2 DNAJC3 RAB8A ESYT1 EPB41L3 TNKS2 HBEGF HEATR5B MRC1 NCSTN PPFIA1 SPTBN1 ITPR2 ARPC1B STK17B FAM53B UBQLN1 BNIP2 EVI2B IFNGR1 G3BP2 ATXN2L MTDH ARHGEF1 VCAN PDCD4 NR4A3 MICOS10 PDIA4 ABHD2 TNS3 OTULINL CCDC47 ERICH1 HP1BP3 ADAMTSL4 EREG PAFAH1B1 SFTPA1 BLTP2 SF3B1 PTGER4 QSOX1 HEXB JUNB SNRPB IQGAP1 TAF7 TNFAIP3 NR4A1 FCGR2A MT-ND4L REL CTNND1 PABPC4 NFE2L2 LRRFIP1 NDUFC2 S100A9 OSCAR GOLIM4 DNAJB14 JUN SPTLC2 USP10 GRK3 LTBR SFTPB CAP1 SMCHD1 ATP1B3 PHF14 SDCCAG8 UBXN4 SAMSN1 GBA1 CD84 TOM1 RAD21 ZFP36 SET TTC17 CHURC1 CALU OSTM1 DCTN6 SEMA4D STX7 RNF149 SRSF1 XRCC5 SAMHD1 FMN1 SND1 CCPG1 DR1 MMGT1 CYTIP LPGAT1 TNFAIP8 MNDA AATF PARP14 STAT1 PALLD SLC39A10 ECH1 MAP3K1 AQP9 TRIM38 FYTTD1 DSE MFSD6 MCMBP SIRPB1 ERLIN1 TLE4 SLAIN2 TMEM123 CSNK2B GPCPD1 SGMS2 GADD45B NFKBIZ YWHAH SF3A1 FYB1 SFTPA2 IGFBP7 REST CORO1C ALDH2 RBPJ AREG SLC25A36 PHTF2 TNRC6B ROCK1 RECQL ARF3 ARF1 SMARCA5 TRIP12 SELENOF ITSN2 DDX46 SNX1 HNRNPU SERPINA1 MLEC SYNJ1 SELPLG IL10RA EFCAB14 COX6A1 PTPN11 RALGAPB DPYD C11orf98 CCNL1 CCDC69 SMARCC1 NSD3 ARL2 MARCHF1 RNF144B KAT8 PPP1R12A NEDD8 MX1 RAB31 FYRD1 SH3BP5 SERBP1 CEBPB MIA2 HSPA5 ACTR3 LILRB3 MARF1 SLC31A2 GK CIRBP RNASEK ADAR PJA2 ATP9B TMX1 TLR8 PTGES3 H1-4 SYNCRIP SLFN5 OXSR1 MBNL1 SUMF2 NME2 SEC31A CDC42 CDC42BPB ST14 MARCO CD151 BCL6 SDF4 ASXL2 HNRNPA2B1 IGF2R TET2 LAMP2 IRAK3 FAM120A MTMR6 TMED4 ANO6 PDPK1 CBL REV3L ARL6IP1 PRKAR1A MCOLN1 KCTD12 STAT6 GLIPR2 SNX14 SCAF11 CD68 GLUL ACTR2 RHOT1 SECISBP2L CYFIP1 NHLRC3 SKI DICER1 RPL26 LPCAT2 PDK4 PLSCR1 NIN WAS TGOLN2 TNS1 MEF2A CNDP2 SLC25A24 USF1 C6orf62 ANKRD44 TOP1 TIPARP SENP6 CSDE1 ACSL1 CYB5R3 TNFSF13 LGALS9 TENT5A RIOK3 HUWE1 LAIR1 NSD1 NBR1 VCL CDKN1B SLC30A7 NUP58 SNRNP200 JAML PLCG2 EXOSC10 NFKB1 DOCK2 DENND4C RPS17 PTPN2 NCOA4 NPTN GNS SMARCA2 MBD2 SH3BP4 FLII MRPL38 SLC11A1 TFEC THBS1 SGK1 SMIM7 CLTB CD46 ADIPOR2 RNF213 ITGB1 CYBB LCP1 RAB14 PAG1 CNOT1 DIPK2A PECAM1 SLC31A1 MXD1 RSRP1 SLC35E3 NFKBIA RESF1 IFNAR1 BHLHE40 GCA MBTPS1 CXCL3 ARAP1 LARP1 ARCN1 PAPSS2 ENG KTN1 ALOX5 SYK RAB10 CRYBG1 DYNC1H1 IFI6 AHNAK NUCB1 SAMD9 ASAH1 LY6E RB1CC1 PDLIM1 SMAP2 NBPF14 HSD17B12 SEL1L CD86 NCF2 YME1L1 TOR1AIP2
Column: 10753_2026_2599_MOESM4_ESM.xlsx-lung_significant-Unnamed_0; 10753_2026_2599_MOESM4_ESM.xlsx-lung_significant-gene

Genes (422): ANXA3 ZBTB20 GSTM1 TNFSF13 RABAC1 TUBB4B CARD11 TRIB1 LPIN1 RGS10 RFTN1 CAMK1 FDPS TUBB PRKCB B4GALNT1 GLIPR1 FHAD1 FOSB PLCB2 PPP1R10 NFKBIZ MT-ND4 POLR2L CLEC16A PSMB8 JADE2 NDUFB2 POMP DHCR7 CYP51A1 PMEPA1 AXL ACP5 LAP3 HSP90AB1 RFFL ING4 SLC9A9 RNASE2 PDLIM1 HLA-DRB5 NRP2 SLC8A1 CD63 STAC2 DAPP1 RAB6B IL17RA LDLRAD4 TNIP1 MRC1 MCOLN3 KLF2 CCDC88A KYNU PHLDA3 OXCT1 BTG2 RO60 TMEM238 SH2D1B TALDO1 ALDH2 DPYS NOLC1 VSIR VAV2 NADK ABCG1 IER2 TMCC3 HERPUD1 CLEC9A SLCO2B1 CD164 SKI DENND4A EGR1 SLC15A2 FCGR2A CRADD CLCN4 PTPN1 KCTD21 FANCC MRGPRE ENPP4 RETNLB CCT5 BAZ1A RCBTB2 CDK8 TMEM140 HLA-A NDUFB10 CREG1 TUBA1B CLEC6A NFKBID MGST1 MGLL RASGEF1B S100A1 LTBP4 CFLAR PELI2 LDHB CEBPG CIITA ZRANB3 LYZ CD9 FAM111A COMT ITGB5 PLA2G15 ATP10A GPR171 RIN3 MAT2A LRRC27 LTC4S CRLF2 MSMO1 RAB43 SPINT1 TPK1 KSR1 ABHD12 CD1D PDGFC ST3GAL1 SHLD1 ATG7 GBP4 MMP2 FKBP2 IL18 TNFAIP3 DST PTS DPM3 SASH3 HMGN1 ARL11 LRRK1 FLNA PLAAT3 DGAT1 OLR1 NAGPA CEBPA LSS IL16 NR3C2 EPHX1 CPQ PPARG WDFY4 RXRA JCHAIN EML6 ABCD2 SLAMF9 CSF2RA PRKCA CD83 ARHGAP15 ATP5IF1 ANK2 PCF11 GAB3 ARHGAP22 AQP1 HOMER1 POLR2A IFI27L1 ZNF608 TMEM50B BEND6 CLEC1B FCGRT PIANP MAPKAPK3 CD81 TRPM2 HEPACAM2 AHNAK2 ARHGEF12 MITF CADM1 TRIM35 CTNNB1 SLC9A7 CREB1 FGD4 SERPINE1 TRAFD1 RAB20 MT-CO2 RASSF4 HLA-C S100A9 PDE7B HDAC9 ANKHD1 PLET1 CKAP2L SLC39A10 UBC IDI1 UNC119 CD68 JUN BCKDHB EPAS1 CD22 SSH2 TMEM208 RNF180 OGDH EMP2 CCL3 GBP7 AGMO HMGCS1 RAB11FIP5 SRGAP1 SLC29A1 ECHDC1 MERTK NOL4L MT-ND1 ATP6V0D2 CPED1 RNASE3 GABARAPL1 SERPINB6 TIMP2 PELI3 STARD13 ITPR2 GSTP1 TANC1 HLA-F SIRPB1 MAG MTHFS VWF NDUFA13 CNPPD1 GSAP FAM110B LSMEM1 MRNIP ADAM22 ZNF704 TGFBR1 TNF NFIA CD74 FTL AKR1B1 DHCR24 IFI27 MT-ATP6 GPCPD1 NAGK TBCA AIG1 SLC3A2 MT-CYB GTPBP4 CLEC2D TANC2 KSR2 SIL1 DGUOK NAAA FFAR4 HLA-DMA ARHGAP31 OSGEP GADD45B LIPA PROS1 CDO1 RETREG1 SCIMP P2RY14 ABTB2 HPSE TRAF5 TIPE2 MAK CTSC CLEC1A MVD RNF217 ATP5F1B ARHGAP39 IL12RB2 SLA ITGAX MAP3K5 IL10 PLK3 TMEM88 NR4A1 MB21D2 NFKB1 PPP5C ZC3H12C NLRP1 ESR1 PDE4B CALR LARS2 FKBP5 CCND3 BIN2 ATF4 CDC42EP3 CYB5B TBXAS1 PLOD3 TFEC GALNT3 BCL2A1 GSTM5 ADIPOR2 PSMD7 HEBP1 PRXL2A HLA-B HLA-DQB1 IL6 HSPA8 MAML2 IRF1 FYRD1 RAMP2 IL21R FZD1 ITGAL HLA-DMB MT-ND3 PSMB10 RAMP1 TCF7L2 PTPN12 FDFT1 BEST1 TF GADD45A NHSL3 KCNN3 PLA2G2D PLD3 MCEMP1 CEBPD F11R ICA1L CHIA LARGE1 TKT FRMD4B TMEM205 MYO7A IGSF6 MT-ND2 TBC1D22A P4HTM CMSS1 HLA-DQA1 MYO1F DDHD1 TSPAN7 LILRA5 RNF166 CNPY2 MLEC PSME2 ACVRL1 PALD1 CD48 SIGMAR1 PARD3B CREB5 HPGD EEF1D RNASEH2C FABP5 IRS2 MT-CO3 SORT1 CCDC171 PPP1R12B ITGB2 CCBE1 MAFF LPCAT1 NAA38 ARHGEF18 SMAP2 APBB2 CD93 CR1L TMCC1 NFAM1 AMZ1 NPNT HVCN1 BICRAL TNFAIP2 LRRC63 CDK2AP2 UBB INMT TGFBR2 CTSZ
Column: 10753_2026_2599_MOESM4_ESM.xlsx-human_orthologs-human_orthologs

Genes (56): SLCO2B1 ABCG1 JUN PLOD3 LDLRAD4 ALDH2 FKBP5 RABAC1 TCF7L2 CD68 HPGD IL17RA MT-ND1 TUBA1B POLR2A TNFAIP3 SLC39A10 SORT1 RASGEF1B PDLIM1 CIITA IRS2 SIRPB1 MCEMP1 CYP51A1 SLA FYRD1 MRC1 ADIPOR2 NFKB1 NFKBID OLR1 RIN3 CTNNB1 CD164 GADD45B FCGR2A SSH2 MT-CO3 S100A9 CD83 SMAP2 GPCPD1 CCDC88A NDUFA13 MLEC NFKBIZ NR4A1 ITPR2 TFEC TNFSF13 FLNA TGFBR2 SKI BAZ1A SLC8A1
Column: 10753_2026_2599_MOESM4_ESM.xlsx-overlapped_genes-overlapped_genes

Paper: PMC13812124
